Paper: PMC8206371
Gene lists read by software from the paper's tables and supplementary files (Rummagene). Names were converted to human gene symbols, whatever the organism studied; row order is not kept.

Column: 41598_2021_92159_MOESM2_ESM.xlsx-Dataset_S1-GeneSymbol
Caption: 2A of which 1360 were up- and 1194 downregulated due to IR (Supplementary Dataset **S1**)  Supplementary Information 2
Genes (2106): ZNF737, ZFYVE28, CCDC169, PRRX1, HCLS1, PLA2G5, ZXDC, BHLHE40, BRIX1, KCNB1, HLF, RASL10B, PRG4, FCGR2A, CAB39L, TNIK, HSF2, SLITRK6, OXCT1, RABEP2, WNT6, PON2, PAPPA, JCAD, TAMALIN, PLAGL2, WNT4, TOR3A, THOP1, ARID3A, TIGAR, ADARB2, FBXL6, LRRC14B, LCP2, GLDC, MBD5, LRRC3B, GPR34, C8G, INPP5F, FOXP2, TNRC6C, DTNA, TAF1A, RAD51D, HMGN2, BGLAP, TUBB, ZNF226, LRRC52, CHST3, DOT1L, TRMT2B, DIAPH2, PLIN4, TRIM72, SERPINH1, FZD5, TAP2, SLC25A23, OSBP, SPTBN1, NPVF, CSRNP1, TOB1, MARK4, INPP4B, PHOSPHO2-KLHL23, LMAN2L, NQO2, PGM1, ZNF213, HNRNPDL, MRPL12, SNX12, GAS2L2, SIM2, FKBP5, CDK20, PGPEP1L, C1QTNF4, KIF25, HSD3B7, ACTG2, CHFR, ANAPC16, PDLIM3, FAM171A1, H2BC12, ADH5, PKNOX2, NPLOC4, PHLDA1, HRCT1, PDSS1, ZBTB7A, MRO, FDXR, TMEM229A, NEFM, EPHA4, SGCD, FILIP1L, COBL, FAM217B, FMO3, RXRG, A1BG, PEBP4, ATAD2, CFH, LRRC7, GRB10, NUP50, NANOS1, CNNM4, LONRF3, HOMER1, TSPYL2, WASF1, QSOX2, NTF3, CACNA2D2, KBTBD8, SCN5A, ZNF662, RPS23, ZNF600, GGT5, GTPBP6, ZFAND5, KAT2A, SLC30A2, PRDM2, SIM1, FXYD4, ALX4, MAOA, VDAC3, ZNF568, RIC1, ZDHHC11, MUC20, SREBF1, GSTT2, EGLN3, NCALD, CDC37L1, ANXA11, CASP3, S100A9, DHPS, VPREB3, TFPI, COL16A1, NAXE, CXCL14, RBCK1, C1orf56, HLA-C, TBCD, ANK2, GGT7, PURB, DOP1B, B3GALT4, C1QTNF9B, CASTOR2, ADHFE1, DOHH, ZNF248, TMEM121B, SMPX, HOXC10, ARSG, CASP10, TPM4, RPP30, CAMTA1, LIMK1, PENK, MICAL1, TIPIN, EIF4G2, MTHFR, WTIP, MGST1, LAIR1, PHGDH, CXCL16, CEACAM20, GZMH, CPPED1, DNAJB6, AFMID, HMX2, ZNF200, SLC25A34, SPOCK1, PNRC1, FN3KRP, AACS, CIMIP2B, TNC, ELMOD1, ESS2, MXI1, ASAP3, KCNN2, TOX2, H2AC8, FBXL14, KCNMB4, TAGLN, CLIC5, PARD3, TAFA5, IRF1, UQCC1, THNSL2, DEFB1, FAM222A, OSBPL7, ATP1B4, TTC23, PSPH, WEE1, KIAA0930, NHLRC1, SLC12A4, EPOP, PDLIM1, YPEL1, CNST, FBXL4, LDLR, LGALS1, NINJ1, IDNK, CCNG1, PEAR1, ALDH7A1, MYL9, ATF3, H3C11, HYAL4, REEP6, LYPLA2, CCL3L3, SCGB1D1, RGS7BP, PRXL2C, ASIC1, CBR3, KLF6, PPM1N, NPR3, KIF1B, YTHDF1, MRPL35, EHD3, CX3CR1, TMEM54, ARHGEF9, ANOS1, RTL8A, ZNF331, MYC, LMOD1, MAZ, ABRA, BCL9, MLF1, VEGFC, RHOBTB1, ENOSF1, EZR, OGFOD3, COL6A6, BMP4, C1QTNF9, SHANK1, LCOR, PLEKHH3, EDN3, SRSF1, DENR, CKB, DZIP3, SH3RF2, HOXC6, ZNF30, KCNE2, PFKFB3, YEATS4, DYM, S100A12, SH2D1B, GADD45B, HS3ST5, MAGED2, CTSF, ANXA8L1, KNOP1, IGFN1, DNHD1, SMIM3, TRIB1, NNMT, CTH, LHPP, ODAD4, EXOC8, RETSAT, R3HDM4, SIMC1, SAP18, LURAP1, MICOS10, DACH1, RASSF1, RCAN2, CADM2, FCMR, EXTL1, TRIM7, MICAL3, PARM1, MERTK, AMHR2, CZIB, MFSD8, ADAMTS19, BHMT2, MCM4, PLPP5, TUBB4B, IRAK3, TRIM3, DDTL, SAP30BP, KCNA5, C19orf73, PARVG, COL4A3, LRRC28, SIRAL2, VAV3, SLC20A1, SNAP47, MRPS7, AHSP, ZNF283, NEU4, TEDC1, DTNBP1, TFIP11, CLEC11A, RAB9B, INO80D, ELOVL2, MSL2, S100A13, SH3BP5, GPX8, MYOD1, TUT1, SPECC1, ZNF793, CIMIP2A, AREG, ZNF620, CLIC4, PTGS1, VSIG10, ITGB1BP2, AQP1, CIZ1, MAPK6, ZNF684, AP2A2, STK39, BAZ1B, TNXB, GULP1, LMNB2, SUN2, LRRC61, GPAM, RMC1, VPS8, ZGLP1, MMP3, FBXO3, SLCO2A1, NEDD4L, CHST7, IL15RA, VPS18, BMX, JPH2, ZNF416, BATF, GZMB, NIBAN1, DDR1, LMTK1, S100A16, F2R, DND1, ADCK1, PREPL, SVBP, GPATCH2L, ZNF655, PAG1, HCN1, TESC, TRIM50, DENND2C, HMOX1, ATXN7L1, GSTM1, TTC39B, IFFO2, UQCRB, DMRT2, QTRT1, SOX8, RAPGEF1, PPFIA4, ALAS1, NPTX1, ARMCX6, PIK3C2B, GRID2IP, LACTB2, NAV2, HLA-DQA2, NAXD, NES, KCTD12, BCCIP, FBLN1, CRYM, FABP7, FBXO27, ITIH5, WFIKKN2, RHOJ, CARNS1, PLCB2, PF4, LDB2, P2RX3, ENTPD1, ZKSCAN7, PMF1-BGLAP, CD163, PXDNL, SCD, PUS1, F11R, HIBCH, CRIP1, OSBPL3, DPP6, MPV17L, ST3GAL3, JMJD7-PLA2G4B, HKDC1, ACTN2, SLC16A5, OR5F1, CCDC3, RGS14, SRPX2, CRACDL, PRMT2IP, INF2, NFE2, RARRES2, IL17D, MEDAG, ERMP1, CCDC9, DPP4, PKM, GPT2, FKBP1A, TSC22D3, ZNF28, FOS, OSCP1, NOTCH2, OXER1, NRG4, RNF213, ASB4, SNX21, SBK1, ZNF480, SRGAP2B, MYBPH, TSKU, ARHGAP35, PNMT, GALNS, RNF26, ADGRA3, SEMA5A, PRKG1, ADAT2, LIX1L, TMEM176A, PTGIS, KANSL1, ZFYVE9, CTSL, DNASE1L1, KBTBD11, TRMT10A, SOX6, CNR1, RBP1, ZIK1, GDPGP1, PFKM, GNLY, SLC34A3, MFAP3L, DIS3L2, KANSL2, GPT, SPTLC2, CTSH, SIRT2, ZNF728, TRPM2, SYK, PSEN2, PSTPIP2, SAMD8, ANKRD1, CIB2, C1orf216, GAL3ST1, SNAI1, KLF13, C1orf54, HNRNPA0, QSOX1, RHCE, ACTN1, CCDC136, RAD51, LRRC49, IGSF9B, KIAA2013, MYB, CD74, NAA60, MYOZ2, SEMA4F, APOBEC3F, NGRN, CNTF, ZNF260, PRRT1, EPC1, MYL10, HIP1R, OLIG1, PTTG1, TET1, APOL2, OGFOD1, ADAMTS4, SOHLH2, GPSM3, TRIB2, ZNF180, ACOT7, SLC25A15, TNFRSF12A, ZNF616, HPF1, ACOT11, GSDME, TOGARAM2, TANC2, NAA15, BANP, KLHL25, VPS37D, HK2, ZNF79, CHI3L1, MAP3K14, IFI27L1, GSDMC, TMCO4, OR51E1, ZNF112, RBP7, GINS3, BRD3, MRPL19, GPD1L, RPIA, EXOSC2, CMKLR1, HNRNPA3, GLS, IRS1, COL21A1, PITPNM2, EXOC7, DMPK, TMEM161A, RANGRF, DNAJA2, OSBPL6, ERVH48-1, MTAP, SLC4A11, SLC2A11, GOLGA6L7, PCNX4, INCENP, ZNF696, ANGPTL4, SLC9A2, KHDRBS1, PDZRN3, FCGR2B, NRIP1, PAIP1, CNKSR3, CHMP1B, IER5, SLC25A51, GPD1, HSDL1, PATJ, LPIN1, PFDN6, COL8A2, FBXO10, GREM1, MEF2D, H2AC15, PHLDA2, NPAS2, PIK3R2, MCCC1, HLA-DMB, TMEM254, NUAK2, LCMT2, TJP2, AMIGO3, ANKRD27, GAS2, VMO1, LRPPRC, HMMR, PCOLCE, MVP, EXOC6, CCDC69, MFN2, ABCC12, CBX1, EMC9, LAD1, MGA, ARPP21, CMTR1, CD248, FOXL1, ZMYM5, DCPH1, ERBB3, MAPK8IP3, PDE9A, MYH6, MT1X, NKD2, ZFTRAF1, MAP3K7CL, ZNF175, ZBTB34, FOXO3, CNN1, BCL2, ITPKA, CLEC4G, DUSP2, UBE2H, GLRX, MEGF8, TGS1, SLC25A33, TLE5, NHERF2, DHRS7, CHN2, ZNF414, ANKRD24, H3-3B, RASSF3, BCAR3, LMNA, TFR2, RADX, PITX1, SMC1A, CHAF1B, FNDC1, SLC43A2, NIPSNAP1, FGL2, HLTF, TFEB, ATF6B, STATH, SMAD9, RERGL, FRMD3, REC8, ANGPT1, MYL5, CASP14, DRD4, DEMA1, LRRC14, C10orf67, PPP3R1, HECTD2, PIK3IP1, SMIM32, USP6, TRMO, ZNF479, FOSL2, MT1B, TRIM65, NDN, CRLF1, HAAO, FPR1, SYTL2, WBP1L, ANKRD2, PTGDS, WDR45, AMOTL1, CHAC1, TMEM255B, THEMIS2, B3GNT5, AQP9, SLC35A5, CTNNBIP1, KLHL3, CYRIA, MSANTD3-TMEFF1, RHOT1, JMY, GPM6B, PARP16, CD9, LNX1, MFSD6, ADGRL2, TIRAP, CASP2, GPC1, LYNX1-SLURP2, SPATA32, PLA2G4C, TNNI3, SELL, MAPK8, NPHS2, RAB3A, RGS10, CCDC160, GDNF, APOD, DAAM2, SRPX, KIAA0040, ABR, PCNT, UCP2, RFX2, RAB26, QPCT, CCDC144A, ADAMTS7, FAT3, RASA4B, PHF20L1, MSS51, GUCD1, ANK1, PRPS1, MAP1B, SORT1, MYH8, DPH3, ST3GAL6, SLC33A2, LDLRAD4, PLCD4, PLEKHA7, FSTL1, SLC2A14, TMT1B, STYXL1, SLC35B4, DDX11, DENND3, RTN4R, ZNF513, MAPRE2, FAM241B, HLA-DQB1, TIMM10, CES1, ARMH3, TUBA1C, KCTD1, ATF7IP2, ECM1, NR4A3, IRX1, FYB1, SKA2, NEDD9, SNCB, PBX1, PLPPR2, RNF6, FBN1, BMP2, PPFIA1, CRABP2, PLEKHA6, MXRA5, PTP4A3, SNX10, JPT2, PPP6C, CENPM, PBX4, TMEM203, TYRP1, LINGO4, KAZALD1, TUBB2A, ADGRG1, TUBA4A, ISLR2, CDC42EP4, AMT, S100A8, LRRN3, SCHIP1, DYNC2I1, NR4A1, IGFLR1, SARDH, PYM1, PAIP2B, C11orf96, DBNDD1, CRTC3, HS6ST2, SYT13, RABL3, GPATCH4, TENT5A, MAP4, SLC30A4, DNAJB1, KCNJ18, FAM107A, TOB2, COMTD1, HOXC8, HYKK, GALNT16, AGMAT, LVRN, TNNT2, EGFR, RGS18, TIMELESS, RNF121, H2AC7, FAM167B, GDA, PACC1, CSRP3, BSDC1, SCN1B, ACSM5, MAMSTR, NCOA7, PTCD2, TPCN1, OGFOD2, CHKB, RPS29, RABEP1, DHRS13, DBNL, GZMA, PNMA8A, PIAS4, TMIE, SLC6A2, XIRP1, ARHGAP31, SSX2IP, ANK3, MED17, IP6K2, MAFB, SLITRK4, ALDH6A1, CHAF1A, DLG4, MRTO4, SOX13, CDKN1C, CILK1, PSME4, DONSON, HOXC9, ENTPD3, FBH1, ARHGEF6, EMILIN2, GPR183, CCNG2, MYH7B, ZNF14, NUDT16L1, FAAP20, MCFD2, VIPR2, TMEFF2, TUBA1B, BEX2, MT-ND6, PGK1, HNRNPC, GTPBP8, ANGPTL2, RTBDN, HPDL, UBE2S, MMP23B, SHTN1, LITAF, SLCO5A1, MAP1A, CDK2AP2, KLHL31, ACOX2, MS4A7, IRX2, DGKG, HLA-DRA, CTSC, SLC9A7, TUBG1, PHKA1, FYB2, THAP2, ITGA8, SPINK5, KNTC1, SGSH, CCN1, PSMA8, SLC25A46, GYPA, BCL2A1, GNG7, RNF112, DPYSL3, DPT, PAQR4, FARP1, SPRR2E, DDIAS, HNRNPH3, GGTLC3, MSI2, CAMKK1, PSMD5, ALDH1A3, MYL3, TLCD3B, CASQ2, TMEM117, ZNF132, TSPAN8, TMEM106A, SNAPC1, NMI, C2CD3, FAM50B, PAMR1, SCN7A, NMRK2, TIAM2, RIPK2, CA4, APOL6, NSMF, MAPK4, PEX6, ATOH8, SLC25A42, APOC1, CFB, PMAIP1, PPIL1, CCNE1, LDHA, NDUFA10, FBXO16, RRP15, FRZB, MIA3, AMOT, TRA2B, CD70, TUBB3, HIC2, GM2A, OSBPL9, HDDC2, GATB, PTDSS2, KIAA1671, UPF1, LONRF1, HLA-DOA, GSTT1, SLC5A3, PTGDR2, ID2, CDC42, MYRIP, LAMA5, ABHD16A, HLA-DQA1, FBXO2, ECPAS, HOXD3, STK17B, ZNF519, CST3, NEK3, ACTN3, NIN, SH3PXD2A, RNF43, CLDN11, ZNF556, ZNF675, H1-3, FOXO4, MRTFB, NDRG4, MYOT, SCN2B, MAP3K6, CSTF2T, CPTP, SLC16A7, ENTPD2, PCOLCE2, UQCR10, SLC12A2, JAM3, ARFRP1, ZNF544, SDE2, SLC9A5, DUSP3, ALDH4A1, OSER1, ARL4C, HECA, STAT3, NSUN4, TTC38, PLEKHF1, PEA15, UBD, ZNF500, BZW2, ISM1, AHCYL1, TMEM100, ZNF841, C1QTNF5, RBM4B, GNAL, SCT, SPSB1, KCNS3, LMF1, IQSEC2, KLF11, ZNF808, COLQ, MOB3C, DHRS7B, DCPS, VSTM2A, ETV6, TPPP, MLLT6, ETV1, ART1, RAI2, YPEL3, TMEM39A, ODF2, HLA-B, CLEC1A, AAGAB, HES6, MAN2A1, ANO1, CALM1, NOXA1, RELB, GBP5, WDR13, SELENOP, PPARG, MYLK3, PAX4, ACVR1C, PDIK1L, EPB41L2, MMACHC, IL1RAPL2, ZHX3, AQP7, PABPC4, HOXB2, NT5E, LIN7B, KLHDC4, MYCL, NLGN4X, FCN3, ADRB2, TUBB8, UBTD1, LRRFIP2, THNSL1, UCP3, TGFBR3, MATCAP1, MGAT3, PSIP1, ZNF85, FBXO21, RIPOR2, SYN2, VSX1, TPX2, STEAP1, NDC80, USP31, ZNF658, FCER1A, NEIL2, PDP1, TPM2, PAQR9, RANBP9, HSPA1A, IRF5, MT-ND2, DCTPP1, CEBPZOS, ZNF254, MKRN3, HNRNPUL2, GRIP2, MT3, COL14A1, FITM1, GSTM3, CETN3, KRT32, MED9, MLXIP, C12orf75, MYBPC2, RCAN3, LMO2, C6orf132, HHIPL1, TPPP3, ACTR8, SEC14L5, SRPK3, FOSB, ZNF385B, CEMIP2, LCA5L, CYB5B, ZC3H12A, ETV5, FLYWCH1, MDH1, PVALB, GAS1, SVIP, DOLPP1, GALE, PERM1, TIMM13, ACKR5, HEYL, APBB1IP, H2AC12, PIF1, SFRP1, PIM1, ID1, PDCD6IP, HLA-DPA1, ZNF219, STAT1, RIPK4, FGFRL1, UBE3B, MCRIP1, F3, FIBIN, WWP1, PARP6, XPO4, PRRT4, CFHR3, USF2, ANKRD33B, ASPNAT, DNAJB12, MRPL45, OR4D6, AVPR1A, CLEC3B, NFYA, TSTD1, NEDD4, PLK3, SUSD5, ZNF541, PPP1R3C, SLC26A9, MRPL38, ZNF449, ST6GALNAC2, ZNF212, APOM, HIVEP1, ING5, SPAG9, TIPARP, CCDC149, CHRNA1, DAB2IP, TIGD1, SRSF7, HOXD1, ENHO, STAG3, CACNA2D3, PFKFB4, GSTM4, POC5, TRIM63, PLEKHG4, ARPC1B, CGREF1, GADD45G, TUBB2B, GAREM2, VMP1, SALL2, CPXM2, DBP, DNAJC17, TUBA1A, SLC4A4, AGTPBP1, MYH1, TNNI1, NKG7, HSPB6, TBC1D10A, NALF2, SLC16A12, AMH, HDAC8, KIF16B, MYBPHL, PNMA1, SOX3, HS2ST1, LEFTY1, PTPRC, RPRML, FJX1, FAM184B, ANKRD12, ING3, ATP2A2, RNF145, DAP, EMX1, PAK6, MNT, EOLA2, STX1A, FAM78A, TBX1, SIPA1L3, CDH2, RNF135, IDO1, TRIM55, DOCK9, SLC67A2, TFDP1, MGAT4A, RPS26, ZNF253, PCGF5, ZNF527, SLC1A4, CDK5R1, DIO3, LRRC25, CTNNA3, IL18RAP, PTGFR, LRRFIP1, MS4A4A, EDN1, HIF3A, KLHL40, TK1, MYH13, IQCN, PLEKHM1, KCNJ3, MARCHF2, OGFRL1, SEC14L1, CNRIP1, ST6GAL1, TUBA3C, RAB11FIP1, ABCB8, FLRT2, SHISA2, DACT2, PADI6, DNAJA4, INMT, PLP1, SPECC1L, TRUB1, KCNC4, MYL6B, H3C3, KLHDC3, NSF, PRRX2, EMP3, APOE, CLINT1, PPP1R16A, PAX7, TPR, DYNLL1, CDKN1B, TMEM120B, BACH2, CENPU, ABRAXAS1, MEGF11, ERRFI1, REEP1, MEOX2, SCLY, GLT1D1, STK26, CSPG4, ABHD8, VASH2, ZNF44, RPS6KA2, PLCE1, PIP4K2B, ITGA10, LOXL1, RAB1B, WDFY3, ZNF304, CCDC125, FAM219A, LRRTM4, RPL27A, ZNF724, USP3, PRPF38B, SLC44A1, EIF4E2, RFLNB, PROX1, DUSP28, ZNF567, CMC4, AGPAT5, SACS, MINAR1, SEC24A, OR7E24, HPS5, CD300LG, PLA2G2A, GJC2, ZNF880, CH25H, MGME1, MT2A, PLIN2, ALPK2, NOA1, SLF1, RDH5, SCN4B, DOCK8, SUGP2, ZNF17, PXMP4, ZSWIM7, TBCB, CYBA, XIRP2, SELE, KLHL34, TREX1, RNGTT, H2AC19, MAGI1, SPINK2, VCY, PYGO2, PITX3, SPTB, TBC1D4, SELENOT, REP15, SCUBE2, OR1S1, AKT2, CYP2J2, HIPK2, MIGA2, FAM110D, DNASE2, S1PR3, MSTN, NOS1, MYZAP, PDZD2, DRICH1, LIAT1, WDR18, POLDIP3, RPS6KA5, C1orf115, RAD52, ZNF774, NOTCH2NLC, NR1D2, BAIAP2, BAALC, S100P, CCL2, AOX1, RGS3, CEP104, ISOC1, MPRIP, ZC3H3, TFRC, ABTB1, ZNF397, MST1, TFDP2, LAMB3, HOGA1, HDGF, H1-2, EMILIN3, JAML, C2CD4B, CYP27A1, FASTKD1, RPH3AL, FGD6, POU5F1, MYH14, UTRN, RELT, IGSF21, CSF1R, CAMK2A, GSR, FBXO32, TMEM176B, RAPGEF3, ARHGAP36, TMEM88, EDEM3, CENPP, LRRC8B, MT1G, HP, CDH4, SMOC2, NCAPH2, MASP1, TBC1D1, SPATS2L, HGH1, PPIL3, BCL2L11, THBS1, PVR, IER3, PDE4B, MAFF, MAST2, SOX17, C1orf167, NGEF, SPARC, HSPA1B, SPARCL1, TAL2, FADS3, SOBP, HOXA5, ELOF1, MEMO1, GZF1, FBXO30, PLAG1, CD151, TRAPPC2L, ACSS1, FKBP2, CHRND, MYH3, RBM41, BMP7, RTN4RL2, HLA-DMA, ZIC4, SETD7, KCTD3, FRY, P2RY1, RGS12, CEP72, ELL2, ZNF385C, ERF, KBTBD7, CISH, PAK1, AMPD1, CIRBP, HDAC5, CERT1, NUP210, WSCD1, CCNYL1, ZNF354A, MAL, COL6A3, ZNF778, CLMP, HOPX, MYBBP1A, ACKR3, DPF3, TNNC1, ZNF415, HBEGF, CEP85L, PMEPA1, CCS, SSH1, TFE3, ZNF155, VPS33B, KCNMA1, ZNF3, BCL2L1, FNDC4, PLAC9, UNC5B, KCNK2, LGI1, ADAMTS8, MFAP5, APOLD1, MOB3B, EDA2R, DDX6, ADAMTSL4, UBASH3B, CHRNA5, HSPG2, SF3A3, PRUNE2, EMC10, TYK2, ZNF641, TAF8, MACO1, FOXK2, CD79A, VMA12, KRT86, ZNF746, SUFU, MBD2, RNF215, TMEM233, GALNT17, ZC3H7B, BMAL1, PDXP, ZSWIM3, PPP1R3B, CCDC73, ZNF550, ADGRD1, NETO2, FRMPD1, TMEM150A, COL4A4, BEST3, FAM13A, UBE2Q2, ZNF493, MTRFR, ID3, LRP1B, CIROZ, EXOG, TMEM108, COPS5, USP11, BLTP3B, NR1D1, IER2, RND3, POLM, RANBP1, GPR180, FOXO6, LDHC, PPM1A, PHOSPHO2, LIMCH1, VNN2, PARN, GBA2, H2AC6, TRIT1, OPN4, TYW3, ACTC1, NLRP3, PRB1, TAC4, RUNX1, SORCS2, ARL4D, PARD6G, MYH11, TAP1, EFHD1, MYBL1, GARIN5A, SMOC1, MYLK4, GAS6, SPDYE5, ANKRD52, CXCL2, HOXD9, DACT1, IL15, BDH1, STEAP2, PLEKHG5, GPR20, LDHB, TMEM35A, SDSL, OR7G1, UPK3A, NUPR1, SHB, ATXN7L2, GET4, HMGB3, KIAA1549, IFIT1, POLI, REXO1, DCUN1D5, CLPB, MSX1, DCXR, AKR1C3, FLNA, MYOM3, PIEZO1, SFT2D3, PEX19, CFDP1, OTUD5, IRX3, KRTAP19-5, PIERCE2, CDKN3, STMN3, NOP56, OR10A5, P3H2, ANKS1B, RIGI, PHLDA3, STIMATE, NADK, CD2BP2, IL6R, SEMA5B, ZNF584, ARHGAP6, NAMPT, ADCY1, NQO1, SLC25A25, MYDGF, GATD1, ENPP1, POGLUT3, LRRC10, MT1A, ICMT, BRD4, PER3, SLAMF8, DNASE1L3, COL5A3, ERAP1, KCNC1, MBP, RASL11B, CST5, CA2, CLYBL, HENMT1, SOCS3, NOMO3, CADM1, CCDC6, NFIL3, NINJ2, MCU, ZDHHC11B, MAPRE3, HTR7, OPA3, ALG13, FRK, NOX4, ARL17A, HLA-DRB4, CCDC142, ENOX1, FAS, CCDC192, GPD2, ADPRM, PGM5, SPATA4, CYP27C1, RNASE6, OLFM1, RBBP6, RHOB, CXCL12, CYP1B1, PNN, CHML, TMEM140, LPCAT2, ADRA1B, GRAMD1C, ALDH1A2, ZNF503, ZFAND2A, RYR3, CPEB1, SLC2A12, LRRC37A3, PMP22, ZNF740, NEURL2, HTT, HMBOX1, CALHM6, SLC35E2B, RNF122, SELENOW, IZUMO4, CCDC85A, PTPRG, FCN1, AVPI1, BCKDHB, FLYWCH2, MAX, CCT5, ZNF823, ZNF436, ETNK1, SLC2A5, GJC1, TSPAN15, USHBP1, ZNF738, ELOB, TM7SF3, PAOX, USP38, NRL, ZNF629, CTSZ, POMZP3, MARCO, PDE4A, IGLL5, EPS15L1, PNP, CCND1, PAFAH1B3, RGS5, TRIM58, CFLAR, RASGRP2, HMGCS2, ZNF773, MPP3, GHR, RC3H1, PHLDB3, SPRR2F, DHCR7, CCL18, NSD1, PTP4A1, NAIP, CD34, EARS2, KLHL5, C4B, HSPA12B, EFCAB11, SHBG, EFEMP1, MSRB1, BOK, MFAP4, TMEM25, KLF15, TWF2, MND1, FANCF, GAB1, ZWILCH, CIITA, CCL13, SLC16A9, RNF130, RCOR2, PCDH1, IL6, DDX55, RFLNA, GGTA1, PANX1, SIRT3, LRRC56, SLPI, TNS1, TAF1B, SIGIRR, CDC34, KCNE5, ZNF727, MBD1, METTL2B, C1orf122, ZSCAN18, PLEKHO1, C11orf52, ALDH9A1, YY2, DHX9, RCCD1, GPIHBP1, DEFA3, TLR2, MRAP2, MOSPD1, CCL5, RAB7B, SCGB1D2, FRAS1, DDN, SDAD1, QPRT, SH2B1, CDKAL1, HLA-DRB1, B3GLCT, VSNL1, INTS7, RASSF5, SPRYD4, FGD3, MS4A6A, ZNF714, PDP2, CALCOCO1, SLC49A4, APCDD1, AUTS2, GEMIN2, MAGOHB, LUM, SMOX, PIKFYVE, NME9, TPM3, PWWP3B, PPIF, FAM180B, ZNF594, TLE4, IFNAR1, ARID5B, MMP24, CNOT12, SYF2, ABHD11, PANK1, SLC45A3, ZBED11, ASB1, TM6SF1, CTHRC1, B3GALT1, AMFR, PLCD3, MAP3K8, ARF1, IRX4, SLX4IP, KCNJ2, SAA1, MS4A2, PIK3CB, RTEL1, OTUD1, TSPAN5, RASA4, SAT1, THBS2, LOXL4, MYL2, NUCB2, ZNF202, ZNF366, GOLGA6L4, LSM3, ARHGAP42, CXCL9, MT1E, TRIM26, ZNF208, KLHL30, RGCC, RPL7L1, WIPF1, KRTAP20-1, ARRDC2, ZNF732, HTRA3, RBM12, HDAC11, TRPT1, TRAPPC3, SERTAD1, GSTT2B, PPCDC, SMARCD2, ZNF676, HIC1, GFOD2, STAM, MAD2L1BP, RNF19B, RPRD1A, HLA-DPB1, HIRIP3, SPIB, ACSF3, CFAP184, STAT6, PNLDC1, EEF2K, ZNF551, SPACA9, PGF, FGF6, SP140, SHD, CUX1, ATP6V1E2, HJV, ECEL1, MT1HL1, GDPD5, PRICKLE1, KRTAP21-1, OIP5, USP37, BTG3, PLXDC1, CD53, IRX6, C4orf46, SSC5D, NPTX2, PLCL1, RUNX1T1, MTMR1, HDAC9, CCN2, CLDN12, ZNF250, THAP10, POLD2, EGFLAM, APH1A, VWF, HILPDA, HEXIM2, EXOC3L4, GAB2, LRRC38, ARMCX4, MID2, ZMYND15, CA11

Column: 41598_2021_92159_MOESM2_ESM.xlsx-Dataset_S2-centers_names_1
Caption: 2A of which 1360 were up- and 1194 downregulated due to IR (Supplementary Dataset **S1**)  Supplementary Information 2
Genes (1812): ACVR2A, P2RY2, RBPJ, CHGB, KCNMA1, CACNA1C, BIRC3, ADRA1D, LRRC8E, BLOC1S1, RAB44, SPN, BUD13, CCR7, GNAS, LCP2, SP7, PRKG1, CACNB3, FABP5, TNNI2, SKI, UBXN11, CXCL9, PTPRZ1, TLR2, GPR37, PKN1, RFX6, PLD1, PLCD4, NOD2, MERTK, RABGEF1, FYB1, NLK, BCL3, DUSP2, NGFR, ELP6, HECW1, ARHGEF18, MCPH1, GRIN2A, GSTT1, ATF1, ELMO2, GRM5, LAT2, CHL1, TNFRSF1B, NRG2, FBXL14, TNNT2, MPP3, ORAI1, SOX7, FBXW12, LEP, POU2F1, TIAM2, GDNF, SH3GL3, S1PR1, PAX6, SHB, CTSG, GSTM3, OXTR, GLRX, BECN1, MMP14, CD5, ITGA1, APOC1, TMED6, SPTBN4, EFNA1, CHST10, MAPK10, SIAH2, AGAP2, TAS2R60, CD4, CITED1, ELMO1, NCAPH2, LMO1, RYBP, AMPD2, CHRM1, ZFPM2, EYA2, MMP10, BTN2A1, RNF19A, TSGA10, EYA3, ASB12, COMMD10, MAPKAPK2, FSTL1, QDPR, PIP4K2B, FNBP1L, FGFR2, CLCN6, EPAS1, DGUOK, ITGAM, PPFIBP2, CHPF, TRMT61B, BNC2, COMMD5, LILRB3, DMD, JOSD1, GRIN2B, ACVRL1, SOX13, ITM2A, PPP1R3C, CRIP2, IL5RA, PLA2G4B, FBXO4, ATXN1, IGLL1, ARHGEF5, FBXO15, DOK3, CALB1, GRB14, ADAM8, TTC23, CDCA7L, ABCC9, CHIT1, KLK5, CACNA1G, RASGRF2, PAK5, CCR1, TANGO2, IFNA1, TOPORS, FBXL3, EIF4E2, ANPEP, ALOX5, KLRC1, PCDHGB4, SERPINA6, ARHGEF11, ASB16, PTP4A3, NDFIP2, PIR, PLSCR1, FBXO42, P2RX7, LAMA5, ACO1, PARD6B, PCYOX1L, GFRA1, CNTN1, NECTIN1, EPOR, TIMP1, GADD45B, GLIPR1, TPST2, NET1, TFDP1, TRIM63, HES1, NAPRT, GRIN2D, DUSP4, IRF7, CDK11B, ARHGAP36, PPP3CC, PCP2, ZEB2, BDNF, EBF3, GATA1, CAPN7, ATP6V0E1, SLC6A12, L3MBTL2, FEM1C, TCEANC, PSTPIP1, ID2, MAP2, TSPAN5, NLGN1, DEDD, IFNL1, CD9, PPM1J, FFAR4, PLAC8, ALDH3B1, MTNR1A, FGF3, ADRA1B, CARS1, KCNIP4, CXCL16, PAK6, SKAP2, UBE2Q2, IGDCC4, USP17L2, THPO, ZBTB17, CLVS2, MAN2B1, KLRC2, NUDT13, TGFB2, LTBP4, TOR4A, GRM6, IL12B, POLM, GZMH, HOMER2, IFNA2, SYF2, GPSM3, CHRM2, KAT6B, PROKR2, IGFBP1, NCAN, LTA, IL7R, SELL, PAX5, EVA1A, C1QA, TBC1D14, FRMPD3, APOC3, DLGAP4, AIP, ARHGAP5, IL10RB, KLHL20, ADAM9, BLNK, RALGDS, COASY, CKS1B, PPP6R2, TNFAIP3, ACTN2, HEBP2, TTR, ARHGAP31, PRG2, KLHL11, UFD1, IFNGR2, NSL1, DNMT3L, APLP2, IL4R, HRK, TRPC4AP, EYA1, PROKR1, OTUB2, IFNAR1, TAX1BP3, NUCB1, ULK3, SPSB2, GAB2, ZNRF2, VCAN, RUBCN, BTBD2, TMEM185A, CBLC, NSD1, CSF1R, HCAR1, USP19, ATG14, RLF, RNF139, TRAPPC6A, SCAP, PAX2, COL7A1, PPM1M, PIAS4, TFDP2, UBE2Z, COL10A1, DCC, MAPK12, PPARGC1A, DISC1, FCMR, GCM1, GRAP, DCBLD2, SRA1, FANCA, FUCA1, HDAC9, H1-3, DRD3, CASP12, ZSWIM8, SOCS7, FANCE, FKBPL, DR1, CHST11, B4GALT3, FBXL12, ARHGEF35, ZFPM1, LAG3, SH3GL2, ST8SIA2, PYCARD, PPFIA2, PEX19, BANP, EYA4, TPT1, CITED2, CEBPE, AGTR2, NHLRC2, CLEC4C, IL6ST, PRKG2, PTPN12, CDCP1, FBXO9, TYROBP, FCF1, NDUFA3, MBP, CEACAM21, MMP8, GTF3A, MYH6, RFXANK, ADRA1A, PNPLA2, BAP1, TRAF3IP2, HLA-DMA, MAP3K14, RSRC2, LSM1, IFIT5, RXRA, FBLN5, MLST8, TSC22D3, CCND1, USP13, ESRRA, FBXO25, FKBP1A, SPHK2, HMGA2, FAAP100, MTG1, RNF220, IL27, ATP6V0A4, ITGB5, APBA3, FLT4, ARHGAP8, FOXO6, PTPRD, LRFN1, LPAR3, CUEDC1, GH2, ESRP1, TGFB1I1, CAST, TSLP, HNF1A, GSK3A, ADCY8, ELK3, PTGDR2, PRKCH, NOS1, CD33, NFKBIB, NIT2, UBE3B, IFNA10, KIR2DS1, ADAM17, RAPSN, GCA, TSC22D4, RHPN2, EPHB2, WSB1, CD320, ROBO1, ACADS, TBPL1, UVRAG, GNA12, CCL1, MYL10, HCK, IL13RA2, FGF16, CDKN2C, TAF7, ARHGAP28, RELB, TPD52L1, TACC3, RHOBTB1, BBC3, SRGAP1, SP2, IL3RA, ROBO2, MSL2, TMED7, TBKBP1, GALNT15, PLCD1, VEGFD, MDM4, CAPNS1, RNF146, FBXO27, TEK, SYT2, RASGRF1, PRKCE, USP14, CD7, FKBP7, KIR2DS4, E2F2, VEGFC, PTPA, FABP4, ADRA2B, SMS, CCL2, MYH8, SPHK1, RAD17, AK5, KLK3, GIT1, PCSK5, PACSIN1, TMSB4X, FBXO17, KLK2, SORT1, ANK1, BCL2, MXI1, UBAC1, PLD2, RARG, LY86, LIMS2, DDA1, DOCK11, PTPRF, ASB1, L3MBTL1, HECTD2, LTBP1, HOXA2, KLHL2, HLCS, RGS4, WASL, EXOC6, TTC31, CRISP3, CTSV, SH2D1A, TKFC, VEGFB, AZI2, TAS2R10, SERPINB5, LPCAT2, C5orf34, RAB37, PNRC2, DNASE2, PRKAG2, SERPING1, FBXW9, FBXL15, LIG4, MS4A2, CAMKMT, CFP, SPATA2, RASA1, ITPR1, ANAPC4, KLHL22, PCGF2, JARID2, PEG3, BRI3, APEH, HRH3, PAK3, RPS6KA5, BCAN, CCR5, CBX6, GNRHR, LIMK2, NLRP4, GHSR, RAB3A, PTGER4, SERPINF2, HYAL1, MAFB, IL20, ATP1A3, GPR143, PI4KB, AP1G2, CD74, ABCB1, PKNOX1, CDRT15, PSG9, RNF144B, CDA, GORASP1, A1BG, NFATC2, RHOB, BDKRB2, HTR1B, IFIH1, HABP4, INPP4A, MID1IP1, SPR, DHODH, RPS6KA3, PLEKHG2, PLEKHA6, CHRDL1, DUSP6, KRT79, RHNO1, TPCN2, BEX1, PRG3, FBXO44, NFYA, DUSP1, MMP7, MELTF, GZMB, ANKRD40, POLH, TAGLN, CAMKK1, SEC24D, IRF2BP2, RHOV, ITGAX, RAB27A, CCDC82, ZMYND10, SERTAD3, ARHGAP45, PRCP, SLC30A9, RNF135, IRF9, SETDB1, RYK, FGF19, FTH1, TTI1, FGF22, CLK1, HHIP, NPC2, CTDSP1, SMIM3, MMP9, THRA, HSF1, RORA, NAXD, FTL, ITIH1, IL6, JAK2, CD93, CSF3, ASB9, PRPS2, G6PC1, JAK3, CD151, AMBN, NANS, HOXA11, RCN3, PKD2, DYRK1A, LCMT1, NEFL, ISL1, TOX2, SERPIND1, TRIM50, PIK3R6, TICAM1, BACE1, TRIM71, MARCHF6, IL1R1, DCUN1D1, IGF1, ESCO1, SPP1, CLEC3B, NID2, CRADD, GATA3, SH3PXD2B, ZSCAN1, PFDN1, AMPD3, MATK, NDRG2, FLT3, FAM90A1, KDM5C, CDKN1C, CD28, YPEL1, STAT6, TRHR, CDC45, ENPP1, CLDN3, CALM2, KLRC3, NRAS, TMEM179B, SPG21, RAC3, EPM2AIP1, KMT2C, CD1B, NR1D2, NLRP6, HTR2A, CTPS2, PPP2R5B, BRF2, IL12A, ZFP36, LACRT, SPOP, FCER1G, ADAM23, EDNRA, MLH3, KLRC4, SERINC5, ARHGAP39, TMT1A, EEF2K, IL5, FZD4, BMPR1A, GRIA3, FNTB, ABCC3, ATP6V0D2, SMAD7, STAP2, PTGDS, RIN3, LGR4, DRD4, FABP7, OPN4, TNFRSF14, ORM1, EIF4E, RASA3, STAMBP, IL13RA1, QRFPR, NR0B2, KANSL3, PHOSPHO1, CD160, EIF1B, NLRP3, ZNF440, FOXF1, KLF4, RCHY1, BRMS1L, SLPI, NPFFR1, CEBPB, TGFB3, CNR2, CD79B, UBE2U, TNFRSF13C, ATAD2, ARHGAP19, MLANA, IL7, ACSM1, USF1, PGLS, IGSF8, TLE1, TMPRSS11B, LPP, TIMP2, TBX2, FPR1, CLVS1, PTF1A, AMFR, EPHB3, PRNP, ATP6V1E2, NPBWR2, ZDHHC17, AP5Z1, CHKA, PRKACG, AMPH, TNFSF14, TMPO, N4BP1, MAMLD1, DEAF1, FBXL22, MAG, RGS3, BTG1, GMIP, LAMB2, MS4A3, PAPPA, MYOD1, CD1D, MKRN1, EPO, SIT1, BBS10, GH1, THRB, GRM3, ADORA1, GCNT1, MMP20, TEAD2, CLIC4, LMAN1L, CD81, HOXC10, EGF, HRH1, PTPRK, RGL1, HCRTR1, ITGB6, MPL, TLR4, BMP6, NTRK3, CLEC4D, ORM2, FOXG1, ADAM15, NCOA1, OLIG1, TULP3, PEX1, CXCL11, SP3, PLEKHO2, OSTF1, OSGEP, RETN, USP17L24, BCL10, DFFA, TCP10L, NCKAP1L, RCAN1, MEF2B, SEC22C, CEACAM8, KCTD7, CBLL2, PJA1, PVR, TRB, MYL2, PTPN18, RIT2, WASF1, TYW5, PLA2G2A, ELSPBP1, EDA2R, FGF7, MT2A, TBX21, SNX17, PDE5A, REPS2, STK11, CSH1, CEBPD, ARHGAP24, CACNA1S, TRIM39, TGM2, ITGB3BP, AFP, TRA, PHC3, RNF114, PIK3CD, GALNTL5, IL2RG, NSD2, ATG4D, PLCE1, MAPK8IP3, ETV4, MITF, PIK3CG, RHOQ, HERC3, KLB, ATXN3, RNASE2, DPP7, E4F1, APOOL, ANGPT2, LAX1, SOS2, GABRA1, TAB3, BPI, TNS3, KIF9, PPP2R5C, KDM5B, LRIG1, COL11A2, EPHA7, PDE4B, LAMA1, DLG2, LATS1, SOCS2, B3GLCT, CCR9, GSDMD, NT5C1A, FCAR, USP2, NMUR2, USP25, DUSP11, FEM1B, TRAF5, RPS27A, KCNJ5, IL21, ARHGEF12, NBEAL2, EIF4EBP1, FBXL5, MYLIP, LTA4H, HSPB8, TNNC1, ERN1, ARHGDIB, SERPINB10, PEX6, BIK, ARHGAP4, HOXB13, PDLIM3, LZTFL1, BMPR2, TCEA2, PPIP5K1, MAP9, MTMR3, COMMD7, STAT2, ACP3, WIPF3, MYBPC2, IL1R2, PDCD1, C1QTNF9, MEMO1, WIPF2, IGFBP6, ERAP1, ITGB2, TNFSF10, COMMD6, PTK6, ALAD, NCR1, TNC, GRM7, PILRA, MTM1, SYNE1, CENPC, FGL2, RAD1, SERPINB9, GTF2H2, DLL4, MTMR1, ALOX15B, PDCD4, CXCR2, DENND5A, ABCA1, DIP2A, MGRN1, COMMD3, SMPD1, LIMK1, IFNA14, OSCAR, TEC, TTF1, DLC1, PPP2R5A, CACNA1D, MARCHF1, CYSLTR2, MNDA, AQP6, ETS2, STX1A, TMEM219, UBOX5, OSM, SNAI1, SAR1B, MUSK, CSF3R, ZXDC, IGBP1, ARAP3, SELENOP, RNF14, PPP3R1, ARHGAP9, PCOLCE2, TMEM129, TEAD3, FOXO1, PLCG2, TCEAL2, CASZ1, ETV5, ELANE, PIK3C2B, KRTAP10-5, KIR3DL1, KBTBD8, MYBPC3, UBE2T, ID3, SOCS5, USP49, UBE2J2, TNFAIP6, MATN1, PGLYRP1, EDNRB, IL10, IL17RB, GMFG, INCA1, COMMD1, SCN5A, IL24, LILRB4, FOXO3B, RPS6KA1, CTDNEP1, FKBP1B, RNASE3, AGPAT2, FBLN2, CR2, RNF32, SERPINF1, SIRPA, ENOPH1, NMI, EDN2, PPID, NRG4, REST, AKT1S1, SMPD3, AKR1B1, GALR1, TRPC4, RHOU, DTL, HBP1, LCN2, ASAP2, NCS1, ACTN3, INPP4B, IL20RB, ASB5, FFAR2, IFNGR1, C1QB, GP6, SHARPIN, MAP3K11, CREB3, PAQR3, ETV1, SPSB3, ARHGEF19, SERPINA4, PLCZ1, LGALS4, ETV7, RFFL, CARD11, IL9, USF2, POM121C, ASXL2, IL23R, NEU1, RIT1, LYL1, PRR14, GFRA2, GAS2, DUSP23, FAM124B, NSD3, MBD1, CAPN11, HEY1, PRKX, ARL2, CSF2RA, RPS6KB1, SLA2, IL23A, HIVEP1, TUBE1, SGK3, FER, RXRG, NFE2L2, GRIA2, CAPN5, ASB18, L1CAM, SIGLEC9, STAT5A, RHOD, GRIA4, ST3GAL5, ADA2, MME, SERPINA3, SEMA4D, HRC, BAK1, FBXL20, IL13, ING2, MFGE8, NABP2, UBA3, CHEK2, IL15, UBE2H, MYO10, PRKD2, USP34, MYOG, TXK, RORB, E2F8, ELK4, TRPV6, SH2B2, PRKAB2, TEAD1, TNFRSF11A, FBXW2, ATN1, LIN9, TERT, PTPRU, RNF123, RBL2, PLEKHO1, CHST12, NLRC3, DUSP8, TGFBI, GEM, CD3E, CCL3, MYB, PTPRN2, NUDT10, PITX1, PAAF1, FANCL, ZFYVE1, KLK7, TLX2, DRD2, TRDN, RHOH, PRAM1, MGAM, SRGN, ISLR, RUNX3, AKAP13, CFD, CP, ARHGAP18, GPR37L1, ULBP3, TRPC5, DFFB, CX3CR1, COL4A2, FBXL7, HMG20B, CAB39, PTGER1, CHRM5, PHF2, COMP, PTPRJ, PAFAH1B2, ICMT, RHOF, CDC14B, UBE2C, ULK1, EBI3, TRIP10, GNA15, UTP25, GFI1B, GPRIN3, USP17L22, KDM6A, ANAPC13, UBE3D, GALNT11, EFNA5, CDCA2, MTMR2, ARHGEF38, CRISPLD2, ELP4, SERPINE1, PGM1, ITIH4, NR4A1, TNFRSF12A, CLEC7A, ANGPTL4, BCAR3, FADD, RNASET2, RNF40, H2BC18, SH3BP5, MAPK13, STX11, CALM1, A4GNT, DAB2IP, PIP4K2C, LONRF1, ATP8A1, ARHGAP22, FAM20C, NMU, LTB, PSG8, TULP4, DERA, ADAM10, MMP11, CACNA1I, OLFM4, KDM5A, KMT5A, BIRC7, IFNLR1, PTPRB, SURF2, C5AR1, FGR, CROT, KLF11, ARHGAP20, GPR17, FANCG, PROX1, SOCS1, TFAP2C, EPX, ACER3, TLR8, RBPMS, DPM2, FGFRL1, HK3, RGS2, SCNM1, OSGIN1, ZNF410, TMBIM1, ADRA2A, RNF43, TNXB, CCL18, MAML2, GSTM2, PDPN, IL33, ALCAM, NFYC, SPSB4, CCR2, LRRC7, BRAF, TRPC1, ARHGEF10L, SELP, ARHGEF7, PSMD9, TNNT3, PPM1K, IFNA5, GALT, KDM2A, BNIP3, USP21, UBE2F, MCHR1, FAM184A, EPHA10, ZNF24, BRK1, EPM2A, AREL1, IER3, CPEB1, RNF25, BMPR1B, TNNI3, S100P, OPRM1, MOS, AEN, MMP19, PINK1, MYL11, BIN2, ZMAT4, CHKB, CCNE1, GAREM1, CHSY1, DAB1, RAD51D, IFNB1, BMX, DDR1, MAPKAPK3, CRELD2, RIPK2, IKZF2, RNF11, ECE2, PLCB2, NR1H2, PRKCB, CD63, RANBP10, RHOBTB2, ANKRD13A, DCUN1D2, SHC2, MTNR1B, PTPRS, TEX11, ZAP70, PLPP2, HPGDS, MYL12A, MARK3, MTMR12, ARHGAP26, AMHR2, EMILIN3, FOXO3, KCMF1, NT5C3B, WT1, CRMP1, PPARG, PARD3, EGR2, CDC14A, ITK, CABLES1, AGA, FGF1, CPPED1, NFAM1, HNF4A, FRS3, CD48, ZC3H12A, TLR3, E2F3, SNTA1, FAM193B, KSR2, MAPK8IP1, IL19, ERF, TSC1, CD58, AGTR1, SETD7, WEE1, WASF3, ABHD18, LGALS9, WNK3, ITGB3, RYR1, PAN2, PKD1, NCOA6, ZYG11B, CARD9, SOX4, GRM1, CAMK4, DUSP16, PLPP1, CCL21, WAS, SNAI2, PHC1, PRSS23, SNAPC1, GMCL1, FBXO41, FANCB, PCGF5, MYH2, LRG1, SETDB2, SLC18A1, TXNIP, ABCB6, HEMGN, MYL3, HOXB1, DLX5, NTF4, LEF1, RAB9B, GRB7, ARNT2, CXCR1, CLEC4G, CASR, VPS29, LMO2, PTPRN, CDK6, CYRIB, FOXA1, IL21R, ELN, TRIB3, ZWINT, PHF20L1, KCNA10, M6PR, PRMT6, SAXO1, BPNT1, HMGN5, XCL2, ABR, PLXNA1, MAP3K8, PRKAB1, SAP30L, LRSAM1, TAGAP, PIAS3, RPS19BP1, OPTN, CNDP2, CD3D, TMOD4, CSNK1G2, MALT1, GCGR, TNFSF9, NSFL1C, SPAG9, HDAC7, MYBPC1, KLRD1, S100A14, SEC61A2, ST8SIA4, GALNT8, TSPAN14, LDB1, PRKCQ, LAMA4, KRTAP4-12, PPARA, IL22RA1, NFYB, GAL, UBA7, ICAM2, GRM4, GZMM, CCN1, INPP5D, GRIN1, ANXA9, PARP2, BTBD6, SOD1, EPHB1, SRGAP3, GRM2, RSF1, TNN, PPARD, E2F4, DTX2, DUSP5, CREG1, ANAPC11, LMO4, DZIP3, RTKN, GRIN2C, SMAD9, ASXL1, AHR, PTX3, NPFFR2, FBXW10, HEY2, CISH, PTPRA, CTSS, GRIA1, TMOD2, ASCC1, MTMR10, TP63, SPARC, SETD3, RNF19B, IL12RB2, IL12RB1, CATSPER1, CSPG4, PSMC3IP, ASB3, KRIT1, TASOR, BRAP, MBTPS1, NUCB2, MAGEA11, ASB15, NCOA4, BCL2L1, ZFP36L1, FLI1, KLHL25, CXCR3, INPPL1, SYN1, UNKL, DMTN, BMP2, COTL1, RLIM, TCAP, GHDC, DTX4, LIN54, TRAIP, RET, NFIX, IL18, HVCN1, APOA4, CD86, ANKS1A, TNFRSF25, RBCK1, MYO9B, SH2D2A, UNC13D, SYK, TNNT1, PPP1CC, SIRPB1, MAP4K5, ARHGAP15, CRACR2A, RIPK3, PRTN3, ETS1, COMMD9, PLCD3, GRAP2, DUSP10, IRF2, LAMC2, TCF7L2, ATP1B4, SHISA5, CRTC1, STAT4, HRG, B3GNT9, FKTN, WSB2, ADD2, KLHL42, ROS1, ARID4A, BTBD1, CHN2, OSBPL1A, P2RX1, BDKRB1, TET2, PLA2G4F, SVIP, FBXO32, CCND3, CAPN2, ASB4, AZU1, RNF181, PGA4, PRLR, B4GALT4, PDPK1, PTPN3, C1QC, TNFSF11, ACKR3, LTF, VDR, MEF2D, MAML3, FBN1, NKX2-5, SRI, SHBG, LRFN4, BLVRB, TBX3, SRF, OPRD1, DCAF11, EPHB6, SKIL, INTS2, CD82, PTPRC, TNNC2, CX3CL1, AXL, TBL1Y, FES, SGK2, FBP1, LTBR, SERTAD1, RNF34, FCGR3B, PTGER3, ASAP1, ICAM4, INPP1, UNC119, ABL2, HAPLN1, FBXL8, TCF7, IL4, ART1, SH2B3, SELE, CACNB4, TRAPPC2, SHC3, POU2F2, ASB10, CTSK, MEGF8, GABBR1, USP4, CIDEA, TBXA2R, B4GALT1, GNAZ, RYR2, MBL2, CD79A, KLRG2, EPHA3, FBXO10, LTB4R, P2RY6, DNAJC5, DET1, RAC2, GOLGA7, ID1, PPP4R2, CLPSL1, ATP1B1, FCGR2A, PTPRT, DAPK1, PRL, UBE2D4, NEO1, APOA5, CBX2, RALGAPA2, NRG3, DUS3L, ARMC1, S1PR2, SSH1, CDKN1B, GSS, RNF111, FBXL16, HERPUD1, RELN, DDIT3, EPHA6, FAIM2, APOLD1, SYT1, IL2RB, ATP6V0A2, CARD16, IL11RA, CD38, EFNB3, TP73, RNF217, SOCS6, ELK1, FGF18, S100A12, TNS4, ATM, MAPK8IP2, DAAM1, CCNF, GMNN, RGS1, TTC3, FBXL18, TASOR2, CAB39L, NGEF, WWTR1, IL31RA, CD80, LPAR2, SPIB, IRF1, ADAM19, ELP2, MMP12, MAP2K5, CDH5, TIAM1, LMAN2L, GMEB1, TNNI1, KLHL5, PTK2B, HCRTR2, EGR3, PDE4DIP, STARD13, CST3, FLT1, FCN1, PDE10A, YPEL5, LY96, XCL1, PRKCG, FBXL4, SPC25, NOD1, SGK1, SPSB1, CNR1, DCUN1D4, AMTN, SIGLEC5, STK11IP, HPX, IFNA4, FGF4, MAF, XPA, TCL1A, HECTD3, MYD88, RHOJ, KISS1R, GRK2, F11R, CXCL8, CD53, OPRK1, NPSR1, TPST1, ADAM12, IL20RA, GABRA6
